Paper: PMC10985471
Source: Rummagene, which extracts columns of genes from supplementary tables. Genes are given as human symbols even where the study used another organism, and not in the table's order.

Column: 413.nxml-Table_1-Unnamed_0
Genes (7): IL10, IL4, IL22, IL5, IL6, CXCL10, IL17A
